Gene lists read by software from the paper's tables and supplementary files (Rummagene). Names were converted to human gene symbols, whatever the organism studied; row order is not kept.

Genes (8): CAT, TNF, GAPDH, SOD2, TJP1, SOD1, IL6, IL10
Column: main.pdf-1-Target

Paper: PMC10344667
